Gene lists read by software from the paper's tables and supplementary files (Rummagene). Names were converted to human gene symbols, whatever the organism studied; row order is not kept.

Genes (8): ESR2, KLF9, KLF4, PGR, ESR1, TBP, CCND1, ACTB
Column: ol-20-05-12112.nxml--Gene
Caption: using the geometric mean of β-actin and TATA-binding protein mRNAs as normalization controls. Primers (**Table I**)  Primer sequences used for reverse transcription-quantitative PCRACTBCCND1TBPPGRPGR-BESR1ESR2KLF9KLF4

Paper: PMC7509689
